Source: Rummagene, which extracts columns of genes from supplementary tables. Genes are given as human symbols even where the study used another organism, and not in the table's order.

Genes (13): APC CBL CYLD FANCL FBXW7 ITCH KITLG KLHL20 SIAH2 UBE3A USP7 USP9X VHL
Column: cjc-32-12-640.nxml--Deregulatedprotein
Caption: the pathways controlling cell cycle progression, cell death, or survival, leading to cancer development[8],[9] (**Table 1**)  Deregulated ubiquitination of key substrates in different cancer typesMDM2 (HDM2)HAUSPAPCFANCLCYLDIAP2CBLpVHLE6-APSCFβ−TRCPKLHL20USP9XFBW7ITCHSIAH2ASB2αFBXO11 (mutation)Ubiquilin-1

Paper: PMC3870847
